Gene lists read by software from the paper's tables and supplementary files (Rummagene). Names were converted to human gene symbols, whatever the organism studied; row order is not kept.

Genes (1538): STXBP6, PARP9, ITPR2, ADAMTS9, RMND1, POLR3G, STX3, CHTF8, CCDC91, C20orf203, NKX2-5, PLEKHO1, PRKX, PLCB2, MAP2K6, LIMS2, IAH1, PSD3, FGF17, AHSA1, STEAP2, VPS37B, ITGA2, MINDY2, TNFRSF21, PRDX1, BTF3L4, TICAM1, RHOBTB3, KIAA0408, RPS27L, CGAS, CEBPA, LRRC73, HIPK2, PKN1, CHST12, RAMP1, SYDE2, HOXD8, PHC2, MTUS1, PMAIP1, MEOX2, TRIM25, LRRC61, LIAS, PSMA5, GRB10, ZMYM3, NCOA7, SLC38A1, VAT1, MRPL16, LAMA2, TIMM9, KATNBL1, PHF14, DPM2, PCDHGB5, SMAD1, G3BP2, PDZD2, PDXDC1, MTHFD2, JUP, RTN4RL1, MAP1A, HSD17B11, NAA10, PMEPA1, IFIT3, DSC2, EGFL6, ARL8A, EBF3, QRFP, CRISPLD2, MMAB, NIT1, NECAB2, ZNF362, SLC35D2, EPHB2, IDH1, CISD3, SPINK2, F2RL3, RASL11A, GBP4, PPP2R3C, CDC42EP1, ST6GALNAC1, GNG4, POLR2J, IGFBP6, ARC, TTC24, ROBO2, POLR1G, URM1, DACH1, TMEM235, BCDIN3D, GOT2, H1-10, SP5, INMT, SRRT, TPRKB, RFNG, MNDA, CALHM3, ARFRP1, RNF150, RAB13, PHLDA2, MAN2A1, TGFBR1, CKB, EIF3B, CAV1, GSTO2, HNRNPU, MDH1, FBXO6, CPA3, CXorf38, CYB5A, FCGR2A, INHBB, HLA-DQA1, AREG, SLC16A1, KLHL18, CLSTN3, UBA1, C1QTNF4, ITGAE, ESAM, TNS3, EXOSC2, PGPEP1, NR4A2, S100P, HOXD4, ARHGDIB, DSE, RGS16, GLIS2, CCL13, NOSIP, VSIR, ACTR3, ZNF708, TM6SF1, CCNE1, IGFBP3, NLRP1, CCDC3, FKBP1B, PKDCC, H4C8, VWC2, THRA, NHSL2, CCT6A, GABRA2, SLC1A5, GSE1, TMEM150C, TRMT44, PID1, CD109, LNX1, RPH3AL, CLEC14A, PPM1J, TMEM59, PIWIL2, ATP5MF, HMOX1, PPP1R14C, LTB, SYT4, HOXC9, BMP1, HMGCL, FARP2, PPME1, FXYD6, RPL26, ZNF736, SGMS2, KRABD4, NELFCD, HBA2, SMC5, S100A4, TCF23, C12orf57, MAPK6, CALML4, HOXD11, TNNI1, AP1S2, FOSB, FZD2, H1-0, HOXB2, APOBR, DIPK1B, TRIM16, ST3GAL5, COLGALT1, FOS, ITGB3BP, C14orf93, KLF2, YIPF2, PYDC1, SLFN12L, SDCBP2, TMEM182, JOSD1, ABI3, MRI1, PTPN11, CCDC122, ZFP42, GYPC, SASH3, CREG1, APBB1IP, ZNF358, FAM184A, ZFPM1, BCAT1, NCKAP5, SMAP2, MGAT4A, CD6, JARID2, SLC30A5, PCK2, TIMP3, SERINC5, H2AC16, SERPINE2, NSA2, CXADR, SLC39A14, APOC1, KCNH2, ADAMTS1, HDHD5, LPCAT2, RPS18, RPL30, C9orf78, GZF1, JDP2, CSTA, GDF15, STMN4, IGFBP7, SARNP, OPA1, CEBPB, IFI16, BEND4, NPNT, MAP2K5, CDH18, YPEL2, APOLD1, PGPEP1L, BUD31, HLA-A, CAMKV, ST6GALNAC2, SLC7A11, ZNF385D, PRSS23, AHSP, CIZ1, ATXN2L, RPP25, MOB3B, EMCN, CCNB1IP1, TCIM, THY1, ASS1, SMOX, GSTP1, GSDMD, BRINP1, PRDX3, SNRPN, THSD1, RBM26, ZNF503, ZNF511, LYVE1, TMEM101, SOX4, HDHD3, TRIB3, PTCHD1, BHMT, ADGRG6, BRI3BP, KCNE4, CLSTN1, PRLR, SMS, RGMA, TBC1D26, BOD1L2, SFRP1, CRABP2, CD38, SPATA13, TSPAN14, RPLP1, FAM107B, RARA, EXOSC4, YIPF3, MX1, LRIG3, ZNF608, STOML3, HLA-DPB1, VCL, PRR5, LGALS1, STAT1, VNN1, SCN9A, HDLBP, IGFBP4, CYTH3, FGF10, RAG2, ARHGEF10L, ECI1, CSRP1, GGCT, THBD, F10, LSR, ZFAND1, TSNAX, SCNM1, EPHX2, ALDH8A1, SMIM26, CCL3L3, NDUFB6, STAR, STEAP1, ALOX5AP, EGFL7, USP51, RSPO3, GTF2IRD2, LMO4, DPEP3, NPY5R, DDR2, KIF1A, PTGDS, GNAI1, UBE2E2, GALNT14, FGF13, CHST15, TRIM5, TFPI2, GRIA4, GLS, FAM43A, PCSK1N, CHCHD10, S100A8, RTL8A, RORB, ARID5A, LIX1, ZNF335, QPRT, ARHGEF18, CHD8, NHERF1, KLHL4, CACHD1, TMEM39B, TSLIG3A, CFL2, HSD17B2, KCTD8, PTK6, RPL32, RPS28, PSMD12, ENTREP2, FAM13C, RPL39, BACH2, SLC43A2, STC2, HOMER1, LY6G6F, VPS25, S1PR3, PTPRT, KRT18, MEDAG, JAKMIP1, ARAP2, GSDME, SOX17, KLF8, ZNF302, LMF2, CPT1A, RNF166, SCRG1, TAF12, LARS1, UBXN1, ZNF580, PRTFDC1, CARD9, ARHGAP4, TMEM63C, GNPTAB, RELN, HSPH1, DTX3, CLDN19, CDH26, CYB5R1, IL17RE, MTFMT, HMBS, GPRC5A, MOXD1, SLC25A24, CYP26B1, IPCEF1, LCN12, ELOA, CRISP3, P2RX5, ARMH1, S100A9, PSME1, KIFC3, HNRNPR, ADRA2A, LRRIQ1, EVA1B, STK26, LACTB, OTULINL, TBX20, NANOG, INAVA, LYN, SLCO3A1, AMPH, RAB20, ATP2B1, MYL9, ZMIZ1, HPSE, ZHX3, RPS19BP1, L1TD1, CSNK2A2, EIF1, DET1, RPS27, TGIF1, NHS, NQO1, SNX8, HBQ1, ERBB3, FCGRT, ZNF688, ASRGL1, GOLGA8N, SRGN, GTF2H5, ANAPC11, TTC3, CNIH1, CAMLG, ZYG11B, TSPAN4, LRFN2, SEC23B, PI16, ITGA2B, ADI1, ERAP2, SPINT1, RPLP2, CNOT9, PMM1, MLST8, CLGN, PEG10, GRM2, RAB34, PHLDB1, PFN3, CHAC2, DDC, GNPDA1, HSPG2, GCHFR, GOT1, VNN2, PECR, FCER1G, SLC32A1, CKLF, CLU, MAFK, RARB, NR2F1, ARX, TSPAN2, UBE2F, IGF2, ANKRD11, GIMAP6, OCIAD1, SLC39A8, CEP41, FBP1, ZNF22, SCRN2, UBA6, SLIT2, MEIS3, TNN, LY75, HDAC4, RNF7, PERP, LIMD2, CAMK1, NR4A1, CCKBR, ALOX5, NR1H3, PSRC1, LGALS9, PNN, SPIN4, MYL6, KANK2, USP12, RETN, ARCN1, DIO3, C16orf54, ETV3, HSPA2, ADORA1, PRKAG1, YBEY, CALN1, ZSWIM6, ZNF462, IFI6, HOXA10, NT5C3A, PSMB10, CPLANE1, BCHE, PLXNA4, METAP1D, MRC1, ACTA2, XPOT, ATF4, EXOC3L2, BMERB1, HAND1, SEMA6A, HOXA11, SKIL, MDN1, PWWP2A, IMPDH1, TUSC3, PAMR1, CD69, HOXB6, KRT19, NPR3, SERPINB1, ALKBH3, FBXL19, EEIG2, TRMT9B, RPL36A, IL15RA, SPAG9, IMPA2, SLIT3, INSYN2B, TEX46, SH3BP4, ABCA8, CAP1, RPS19, SLC16A12, ULBP1, SH3TC1, ACTN1, EDIL3, TJP2, TLE6, C1QL1, TMEM65, SLC12A2, FYRD1, SYTL1, GAL, SNX11, DECR1, SRSF8, IFT22, EGR2, LIF, AQP7, PARM1, INPP1, NT5C3B, PDE3B, MRPL52, RARG, SNRPD3, MAB21L2, KRT10, SCGN, JCHAIN, LRP12, SDSL, CX3CL1, EGR1, NAT8, HOXB7, VDAC1, HSPB8, TULP2, PLPP2, TAS2R43, KHK, SNCAIP, RDH5, RUNX1T1, ANXA3, ZFPM2, LARP1B, RASGRP2, CRHBP, SLC25A29, EGFLAM, C9orf85, HLA-C, ADAMTS5, UTRN, KALRN, EPHX4, CDH20, RALA, FKBP2, MUTYH, TBXAS1, TRDMT1, HOXA13, SELPLG, IFI44L, PXN, ZNF800, KIF3C, FOXC2, PSMB8, WDR13, NINJ1, PPARGC1B, CC2D2A, PROX1, CORO6, SOS2, CCT3, IRF6, TP53, DACT3, CTSK, LGALS12, KCNJ2, SLC25A28, OXLD1, PLEKHG1, ERVK3-1, SLC18A1, LYPD6B, PPARGC1A, PRR16, CEBPG, UCHL1, CMKLR1, GPC3, TCF4, PDCD10, HSPA9, NOG, CYREN, SUPT4H1, RPL9, RNFT1, USP31, PLA2G2A, ZFAND3, FBXO36, ZC3H12C, TGFB1, PRXL2A, BOD1, ANAPC16, TSR1, SYNM, ATE1, CUL4A, SGSM3, EVX1, LINGO3, COL21A1, CRYAB, SLC19A2, CYB5D2, GRP, RCN1, CCPG1, EZR, SUPT3H, CARS1, IGLON5, OAS1, G0S2, SHISA3, CIBAR1, NIBAN1, CLIC4, HPGD, CACYBP, DHRS3, HGF, KCNH7, HPR, GPAT3, CAPNS1, SENP5, PLAT, TNFRSF1A, FCGR2B, MEIS2, TPM2, RPS15A, POU5F1B, DSC3, KLF6, TNFRSF10B, STAT6, INHBE, AKR1C1, SMIM3, SULF2, MRPS18B, SIGIRR, PHLDA3, EDA, GALNT11, HOXB9, TRIM72, MYO5C, C3orf49, GUCY1B1, RPL41, PLEKHH3, TNFRSF10C, EMP1, PPA1, FASTKD4, CXorf65, AIF1, TRPV2, STX12, GSN, PRCD, SYNDIG1, NID1, EIF5, SLC7A1, APOB, TGFB2, PALMD, PDE6G, LRATD1, TEAD1, ID1, TMEM214, HOXD13, IGFBP5, RASGRP4, SIPA1, KCNT2, NPPC, FLOT1, STC1, HOXC8, MXRA8, TPM3, ARHGEF12, SFRP2, SOX18, GID4, BPNT2, SMDT1, RIMS3, GAP43, PKIB, HOXB5, SV2C, RNF181, APTX, ERCC1, RCOR2, MAP1B, NME5, CNDP2, VEZF1, SLC29A1, DDX3Y, EBF1, ACP2, ARHGAP45, RRP1B, PSAT1, RHNO1, PUSL1, MYF6, NHLRC3, HSD11B2, CCL27, CLEC11A, PFN2, MRC2, SEC62, APOBEC3H, CDH13, PALM3, CTH, PPP1R18, TRIM4, CD58, TRIM24, MID1IP1, LRRC10B, PTPN13, RRP7A, LRRC17, CGNL1, CYRIA, KLF4, STOM, ZFC3H1, HSP90AA1, SEC11A, TRIM66, STAB2, SIGLEC10, CYCS, CFP, VAMP5, ACTB, PCDH10, CCDC102A, PBX1, EDNRB, ALDH1L2, OCIAD2, VILL, DNMT3B, COMMD6, PTGER2, GPX8, REC8, CMTM5, PRDM1, CCNA1, CTSH, CCL1, GPM6B, SLC47A2, CRPPA, THG1L, RASA2, SNRK, TNFRSF11A, WWC3, HOXB4, GPC6, SRPX, CTSL, HYKK, ROBO4, AK4, USO1, FCN3, PASK, HTR7, TBL2, KAT6B, ZNF2, ISG15, BMX, DEMA1, DOK5, UBA5, DDX24, NCOA5, LBR, PDE10A, ITGA6, MT1X, CACNG8, CDC25A, PTGES3, SH3BP1, BEX4, HNMT, PPP1R9A, DKKL1, NPM3, SMIM20, RSPH4A, ARL4C, KCNG2, FGFR4, CYTH1, SLC44A4, SWI5, HSPA4, DENND6B, SESN2, NEIL2, ATP5MC1, IKBKE, COBLL1, FAM117A, EMILIN1, TLN2, MTIF3, RPL36, IL1B, EXOSC7, DLL1, FAM229B, APOD, TMEM150B, LCORL, RP1, S100A6, ETV4, RPS8, DVL3, GPT2, CAVIN2, H2BC12L, PYM1, DGLUCY, ALDH3A2, TMTC1, ANKS1A, IFT27, ZNF480, C1RL, SPTBN1, DENND5B, KSR1, KCNK17, COL6A3, PDK3, RIGI, DNAJC30, COL14A1, ATP6V1G1, TACC2, KRCC1, SLCO4A1, NQO2, SPINT2, SLC7A3, FBXO44, TMEM98, PNPT1, ITGA1, CDH2, TMEM222, XKR4, KBTBD11, BDH1, TSPAN15, SLC39A10, OAS3, COL2A1, HEY2, GGT5, HOXC4, COL26A1, BMP5, SOCS2, VAMP8, NFIC, PTPRU, SORL1, FUT9, PODXL, SAXO4, SH3TC2, ST6GALNAC3, SSNA1, DYNC2H1, MASP1, POU2F2, CD3D, ADORA2B, MLEC, CCNDBP1, ZFHX4, LAP3, DNA2, EGR3, SERF2, TSPAN6, ASB2, NKX2-3, FERMT3, MXRA7, CHN1, EMP3, GALR1, NPTX2, RBP1, GRAPL, MS4A4A, AIG1, RPL10, WARS1, RPS27A, EFNA1, PTGER3, KRT8, GALK1, CPXM1, CARD19, MIPEP, SPECC1, TUBB2B, FCGBP, EIF2S2, PARP1, CD9, TMEM45A, GPX4, SCAMP5, TMEM154, ZNF92, HBEGF, HOXB3, ARL5B, TMEM52, SEC13, DYRK3, ZFAND2A, PGM5, SNCG, ASNS, THAP3, ISYNA1, MDK, EEF1D, CLCN3, TEX30, IL33, TCEAL7, SNRNP70, GATA6, FES, IL6ST, ZNRF1, IFIT5, CCR6, CTDSP2, SLC52A3, GRB2, NEURL2, RPS24, CDK12, GPR68, CADM1, CYB5R3, PMPCA, LETM1, FAT4, TMEM204, FDXR, CIRBP, ITGB1, TGFBI, IFITM1, RBMX, HELZ2, NUDC, TSC22D3, HIC1, TRH, SLC12A4, AGT, DUSP1, MYCL, KLF12, PHGDH, METTL8, CD24, TM4SF18, GBP5, PLAC8, ROR2, MEAF6, FBXO32, PAXX, MORN4, LTB4R, ARHGEF16, GNG2, TEC, GPR108, RIMKLA, USP4, CD70, CHRM2, BATF3, AMIGO2, FAM91A1, FN1, UBAP2L, RMP24, SKA2, CMPK2, NUBP1, ITPR3, ADM2, MPP7, LDHA, OR52N5, RIPK3, ARHGEF26, RCAN2, DUSP2, TENT5A, NR2F6, ABCB1, PAXBP1, NAALAD2, HACD3, KCNJ12, E2F5, ACTA1, POLR3D, PHYHIPL, POLR3C, OTUD7B, AGTR2, EHMT1, GGPS1, SESN3, C20orf204, RAB30, CASP1, OAS2, RPL34, CES2, ARHGAP23, ZNF528, RPS10, CEP170, PRMT2, SCML1, FOXC1, DYSF, TLN1, CCDC25, PPP6R1, CFAP161, MMP9, PIK3R6, TRIM22, SHMT2, SPON2, SURF2, MSH6, CARD10, RALB, CRACR2B, FABP5, LYRM1, TMEM132A, PIK3C2B, CASP10, RASGRF2, GCA, ANKRD35, DNAJC12, BICD2, LLGL2, MYO3B, ACP1, DNAJC4, CIDEB, PYY, CD40, FNTA, AKT3, BSPRY, IL12RB2, ZNF431, SHISA2, GPCPD1, SLC2A8, ZNF713, PRKAB2, FHL2, MAST2, SP140L, CCDC85A, SRRM1, DTNA, CREG2, KAT2B, CXCL14, CARTPT, PEAR1, ITGA8, TFDP1, GABRA1, PSME4, PSTPIP2, BEX2, TMEM91, CPAMD8, IFITM3, DUSP8, SLC5A12, CTDSP1, GAS7, SLC6A9, HIVEP3, CYTIP, TSHZ2, NLGN1, GATA2, JAM2, RPS6KL1, NPY1R, RNPEP, CD59, NOL8, RHOC, SYTL4, DSG2, BBIP1, TSPAN10, SLC16A2, TCERG1, CYP4V2, BTG2, CXCR3, ZSCAN1, RPH3A, UPP1, MECOM, LEFTY2, A1BG, TP53I11, ITGB2, MED19, LCP1, SYTL2, HAPLN3, NEDD9, NPY, PLXNA1, CLDN5, NR5A2, MACROH2A2, ZFHX3, ACOX3, AGBL5, PTK2B, OR52N1, ANGPT1, ADCY4, S100A11, VASH2, RPS3A, FOXF1, UNC93B1, CLDND1, TRIM8, PLEKHG6, TINAGL1, SCT, MILR1, DIAPH1, IFI27L2, H2AC25, IFIT1, RPL28, DMKN, ATP5MC3, DCDC2, TP53I13, GALC, TSEN15, CD200, CAPZA1, NUTF2, AHNAK, SLC27A3, RBM8A, OTUD1, PLIN3, PTN, PGAM1, SLC7A5, BICC1, CCL2, QRSL1, KCNG1, CYP2S1, PAPSS1, ARPC5, PTGER4, TRIM14, LPL, IL4I1, PRKAR2B, RHOU, SLC12A8, PROCR, PPP1R11, DGKE, SEMA7A, EIF4EBP1, ICAM1, PARD3, PYCR1, CD151, CFAP53, ARFGAP1, ZNF143, COPZ2, CHAC1, ESYT1, MFGE8, RAB37, METTL23, DPP4, ITPRID2, ARFGEF2, PLIN2, TPT1, ISG20, TRIM50, HSCB, PDE7A, PTPN12, PRKCA, GUSB, ZNF239, TANK, LONP1, HOOK1, ENTREP1, RBM17, RBM24, PRTG, CXCL11, HS6ST3, IGSF6, PRKCH, CREM, SLC8B1, ISM1, DOCK11, BNC2, IRF4, SLC15A2, ZC3H8, PCGF2, FST, MYOZ2, MOV10, RHPN1, ID3, SLC24A3, KRT2, TGM2, TMEM215, SORBS2, HOXD9, ADGRG1, NCAM1, SELENOP, TFRC, GAS2L3, PBX3, SLBP, PCNP, C4orf36, TUBB4B, HOPX, COL4A4, SLC3A2, PSPH, HOXD10, CXCL12, HINT2, ARHGAP8, CMTM3, DTX3L, EPPK1, CHST9, MMP11, KPNA1, NME1, PDGFRB, CCDC152, KCTD15, MAN1A1, FSCN1, RGMB, PTGIR, LHFPL2, EPSTI1, ZNF827, GUCY1A1, SREBF1, LRP1, IER3, SV2A, HAGHL, CFAP210, PCSK6, EIF2AK2, ANK2, SORBS1, S100A1, NKAIN3, TXN, MCTP2, FNIP2, PGLYRP2, NECAP1, ASB16, GCNT1, CGRRF1, NAA38, CTNNA2, EPB41L3, MGAM, WDR45, CLEC2D, SFR1, COTL1, MCC, CNIH4, PDZD8, RAPGEF2, MSRB2, ITGA4, IRF1, C1orf21, RBP5, SYNPR, EIF1B, FCER1A, SEC14L5, IDNK, C5orf63, FLT4, TMEM88, LYL1, ENPP2, TNFRSF1B, MAFF, EGF, TGFA, MLLT3, VEGFA, NUP58, CORO1C, GNB4, HPDL, ELP3, NTRK2, ATP13A2, YDJC, MYH6, TANC2, AARS1, TATDN1, HOXD1, SLC1A1, NCOA4, LY6H
Column: 41587_2024_2360_MOESM10_ESM.xlsx-HE_1726_DEG-GENE

Genes (195): PCK2, WARS1, IDNK, CD38, COL26A1, S100P, IL15RA, SLC7A5, UPP1, NKX2-3, ITGA8, GNG4, NTRK2, KCNG1, F2RL3, HOXC8, RELN, SV2C, PRCD, FST, HOXC4, GAS7, FOXC2, PSAT1, ST6GALNAC3, ARHGEF10L, CRPPA, G0S2, RARB, IGSF6, RPH3AL, STC2, LIX1, STAR, SLC7A3, DDR2, MPP7, H4C8, TMEM154, KIF1A, NLGN1, NHS, IGFBP5, FBXO32, IL4I1, MEDAG, IRF1, CCPG1, DACT3, NCAM1, CADM1, CD6, ETV4, TINAGL1, NPR3, RBP5, CHAC1, MMP11, PKDCC, FAM107B, P2RX5, FLT4, MGAM, IER3, S100A9, CLSTN3, LSR, MYH6, DHRS3, CRABP2, MDK, FBP1, ASB2, RIMS3, ALOX5AP, RARG, ANK2, DSC3, MMP9, MILR1, ISM1, TNNI1, ASNS, DENND6B, RBP1, BNC2, TSC22D3, ITGA1, NCKAP5, RETN, CD70, INAVA, EMCN, H1-0, ADM2, CRISPLD2, LY75, PTGIR, HAND1, TSPAN10, SLC7A11, DMKN, ASS1, CASP1, ALDH1L2, GPC3, MNDA, SLC6A9, CHRM2, TMEM182, TUBB2B, MYF6, DDC, PCSK1N, TMEM88, HSPG2, CALN1, CSTA, VSIR, CCL3L3, C16orf54, IGFBP6, MTHFD2, APBB1IP, H2AC16, PHLDA3, BACH2, MEIS2, SCT, CARD9, TM6SF1, BMERB1, SFRP2, GRAPL, GSDME, SMOX, INHBE, C20orf204, ENTREP2, ROR2, ABCB1, SHISA2, TGFBI, SHISA3, KBTBD11, KCNT2, PPARGC1A, SCRG1, IGFBP3, EDIL3, CYP26B1, ZFHX4, TSHZ2, CCDC152, ROBO4, ULBP1, GDF15, PPP1R14C, RIPK3, S100A8, RDH5, MEIS3, PTN, EPB41L3, BEND4, EPHX4, GNG2, RAB37, CYP4V2, SLC24A3, PLAT, CLGN, DPEP3, NEURL2, DACH1, EXOC3L2, RAB20, SESN2, NR2F1, AGT, TGFB2, FAM117A, TRIB3, PEG10, ZNF239, HIC1, SULF2, GRIA4, MAB21L2, TLE6, SIGLEC10, EPHB2, CEBPA, NPNT, NIBAN1
Column: 41587_2024_2360_MOESM10_ESM.xlsx-HE_223_UP_2fold-GENE

Genes (297): HLA-DQA1, CPT1A, C20orf203, RORB, APOD, INHBB, ST6GALNAC1, QRFP, PLAC8, HOXD11, VNN2, FCN3, SLC32A1, HELZ2, SLC44A4, NR4A1, PROX1, PTPRT, KLF8, HOXD9, RAG2, DUSP8, C3orf49, ACTA1, EPPK1, CCR6, COL21A1, HSPA2, NPY1R, SOX17, CLDN19, LIMS2, KCNG2, JCHAIN, ZFP42, FOXF1, PGPEP1L, TMEM52, PDE10A, AHSP, CYTIP, H2BC12L, FGFR4, IFIT1, FBXO6, CTNNA2, BRINP1, S100A1, HTR7, OR52N1, COL4A4, HPR, SLC52A3, SLC12A8, OAS1, CXorf65, VWC2, FGF17, HOXD13, DCDC2, PRR16, TEX46, PLEKHG6, PALM3, PYY, GALR1, PI16, GPR68, TBX20, NECAB2, KCNJ12, KCTD8, STAB2, PTGDS, TGFA, STEAP1, NPY5R, SYT4, RPH3A, SLC5A12, HBA2, SLCO4A1, CFAP210, TAS2R43, IRF4, ENPP2, PYDC1, HOXA13, SLC1A1, CCKBR, PLXNA4, GRM2, NKX2-5, SYNDIG1, CX3CL1, LGALS9, HSPB8, HSD17B2, F10, PLA2G2A, LRRC10B, HOXD1, NANOG, HOXD10, EPSTI1, FOXC1, RTN4RL1, SYNM, AGTR2, CCL13, KCNH7, S1PR3, HOXD4, PTGER3, GABRA2, ARHGEF18, HBQ1, HAGHL, ADORA1, CD69, PALMD, XKR4, TRIM72, MT1X, NPTX2, PIWIL2, GABRA1, DPP4, PFN3, HOXD8, CAMKV, THBD, KLF2, PTGER2, PLPP2, SLC15A2, CCNA1, VNN1, RAMP1, TENT5A, PTCHD1, GOLGA8N, EGR2, HGF, HBEGF, FGF10, TCIM, RP1, NR4A2, C1QL1, IL33, CDH18, EBF3, S100A4, KRT2, CPA3, CCL27, FCGR2A, SH3TC2, PTGER4, SGMS2, MYO3B, CDH20, HS6ST3, CCDC85A, ERBB3, STMN4, SPINK2, L1TD1, IRF6, TRIM14, ROBO2, AKR1C1, MAP1A, OAS2, FCER1A, MCTP2, PHYHIPL, ARX, MX1, ADAMTS5, INSYN2B, LCN12, SLC47A2, CXCL11, TCF23, HOXC9, RASL11A, NPY, IL12RB2, IFITM1, PIK3R6, SEC14L5, FCGR2B, IGFBP7, ENTREP1, RASGRF2, AREG, HOXA11, POU5F1B, FOSB, LTB, BHMT, ZNF736, SCN9A, ZNF385D, KIAA0408, FOS, APOLD1, LRRC73, EGR1, KLF4, PARM1, EGFL6, LINGO3, PHLDA2, TRIM50, ASB16, GAS2L3, TMEM63C, BSPRY, DIO3, DUSP2, CHST9, TMEM150B, EGR3, TMEM235, ABCA8, LEFTY2, KCNJ2, OR52N5, GRP, SCGN, KLHL4, SLC16A12, CXCR3, EDNRB, PAMR1, EVX1, MYOZ2, PCDH10, TRH, JAKMIP1, LPL, SORBS2, PCDHGB5, NKAIN3, FUT9, LY6G6F, LYVE1, CRHBP, ARC, LAMA2, FGF13, ALOX5, DLL1, ISG15, SYNPR, LIF, STOML3, MEOX2, IFI6, TTC24, AMPH, CXCL14, STEAP2, RSPH4A, MOXD1, CRISP3, IFI44L, TMEM215, ARHGEF26, LRATD1, CMKLR1, CALHM3, SP5, GPRC5A, ALDH8A1, TNFRSF11A, JAM2, SLFN12L, TBC1D26, ADRA2A, MS4A4A, PRLR, SLC18A1, PID1, TULP2, ARHGAP8, LRFN2, INMT, TMTC1, SAXO4, CD3D, SLC16A2, STC1, CRYAB
Column: 41587_2024_2360_MOESM10_ESM.xlsx-HE_407_DOWN_2fold-GENE

Genes (45): IGFBP5, ASB2, CRISPLD2, BNC2, TGFB2, SLC7A11, PTN, CEBPA, IGFBP3, GNG2, CASP1, ETV4, HAND1, RARB, ISM1, ASS1, SFRP2, NKX2-3, AGT, HSPG2, ROBO4, GPC3, PPARGC1A, RARG, NLGN1, FST, NR2F1, TINAGL1, NTRK2, ADM2, MEIS2, FLT4, RELN, MMP9, PKDCC, TGFBI, FOXC2, EPHB2, MYH6, ALOX5AP, MDK, EMCN, SCT, NPNT, TRIB3
Column: 41587_2024_2360_MOESM10_ESM.xlsx-GO_terms-Upregualted_genes_realted_to_Tube_development; 41587_2024_2360_MOESM10_ESM.xlsx-GO_terms-Unnamed_4

Genes (195): RTN4R, IGLL1, NCR3, GYPE, TNFRSF14, DRC7, ENAM, FGFR4, CD3E, TAFA5, TNFSF15, AGR2, CD69, B4GALNT3, PALMD, P2RY14, CD1E, H1-1, FCN3, CCR6, CRYAB, RPH3A, OLFML2A, JCHAIN, VIPR1, MYLK2, MZB1, BOK, MYO7B, PTGDS, SKAP1, SEMA3D, CORIN, DNMT3B, PHLDA2, PRSS2, GABRA1, JAG1, SLAMF1, MPZL2, NACAD, S100A1, STAB2, SLCO4C1, VNN2, DEGS2, STMN2, F2RL1, ACTL8, RAMP1, STC1, PPP1R3G, KLF8, SLC16A10, NDST4, ALDH1A1, HSPA2, NPY, INSIG1, GAPDHS, MRC1, HOXD11, PFN3, FFAR2, ARC, PRF1, HOOK1, HBG2, CXCL14, S100B, CD1A, AKAP6, TMEM52, LTB, CXCR3, ADAMTS19, HUS1B, CEMIP2, TMEM236, IL21R, ADGRG1, IL1R1, PAMR1, PLA2G2A, ZFP42, ASPHD1, CLDN6, MAG, LANCL3, SPOCK2, CDH18, ZDHHC23, DPEP1, CD200R1, SPINK2, OSTN, SMPD3, HOXA13, TC2N, P2RY6, TNFSF8, TNNT1, GPR3, BTLA, COL2A1, AIF1L, BSPRY, CLEC10A, HEMGN, OAS2, L1TD1, DBNDD1, KALRN, GRIK2, RAB6B, GYPB, GDA, ST6GALNAC1, IL18RAP, LIMS2, HOXA11, RYR1, STYK1, FBLN5, OAS1, CLEC4A, CRYBA4, PPM1J, HOXA6, PROC, S100A4, CFAP210, CD164L2, CHD5, SLAMF6, FHDC1, EMP1, NDST3, ST18, BHMT, LRRC18, TOX, SALL2, SCN9A, GALNT8, KCP, CD3G, CTSW, ARL4C, MT1G, PDGFRB, SLC2A4, NTN1, GPR171, IFI44L, MPZL3, RHAG, LDHD, CD3D, AQP3, LPAR5, SIT1, HELZ2, KCNJ12, PIK3R6, VNN1, ANXA9, FAM209B, IL12RB2, PRDX1, PARM1, RGL1, CSRP2, SLC35F3, GLI2, CDA, LYVE1, GPR68, ZNF683, SLC32A1, VWDE, SP7, CMPK2, COX7A1, HMGCS1, TNFRSF11A, LGALS2, FCGR2B, BCAS1, ITM2A, LOX, TMEM150B, IPCEF1, CRHBP, PDE4A
Column: 41587_2024_2360_MOESM11_ESM.xlsx-HSPC_231_DOWN_2fold-GENE

Genes (649): NLRC4, AOAH, OLR1, UPP1, GPR27, ICAM1, LIN7A, CLMP, TNNI1, RIPK3, NTRK1, IGFBP3, NECTIN3, KLHDC7B, RIC3, SEMA4C, SHISA2, DCHS1, MEDAG, LCAT, ANKRD31, CYP26B1, ITGAM, ID1, VCAM1, ADRB3, FRY, SEMA3A, PRSS35, PEG10, COLGALT2, SLC22A15, CD6, ZSWIM5, ALPK2, VLDLR, NLGN4X, FGF9, TAGLN, BMPER, DPEP3, CHRNB4, AFF3, CD300LF, HAND1, IRF1, S100A8, SNTB1, ALOX12, SFRP2, SKIL, PRAM1, ALX1, COXFA4L2, MDK, NCF1, GBP3, KCNMA1, FOXP2, NAALAD2, UBXN10, COPZ2, SLC2A5, NIBAN1, CCL4, PCGF2, ZNF385C, KANK3, CXCL8, TACC2, DHRS3, PLCB2, IER3, FCN1, SHISAL2A, GRIA1, GAS2, EPHB2, ZBTB7C, SLIT2, PLIN5, PAPPA, CETP, TWIST1, LCN1, DHRS9, PHF21B, PKD2L1, DUSP15, WARS1, S100A9, ARHGEF10L, DPEP2, HIPK2, PPARGC1A, GATA5, ADGRD1, TGM2, GRIN2A, CUEDC1, COL27A1, GNG4, GDF15, ACTA2, FMNL3, VSIR, SMOC2, ASB2, FLRT1, PDZRN4, TNFAIP6, RAB37, KCNT2, CCR2, ADRA2C, TMEM86A, ADCYAP1, ISL2, ROR1, DOK7, FST, ITGA3, DUSP4, PCDHGA6, HOXC8, SCIMP, DRD2, GPR18, GAS7, HUNK, SCG5, PCDHB15, PCSK1N, TLE6, ASTN1, GASK1B, TM6SF1, LAIR1, TBXAS1, TENM3, ST3GAL6, AZU1, ZNF239, EPB41L3, CEACAM4, CFAP44, ROR2, AFF2, ZFHX4, CLIP4, FZD7, ZNF311, ADAMTS18, UGT3A2, CTXN2, TMIE, NSG1, TSPAN10, ODAD2, PGM5, CDC42EP1, RGS16, GPR88, LRRK2, SLC8A1, MPPED2, CIDEB, ABCB1, CASZ1, BMERB1, C10orf105, RNASE2, CRB2, CFAP161, FPR1, MYBPH, MFAP4, PIERCE2, ZBTB20, PLAT, SATB2, RIMS3, CEBPB, SCN2B, ROBO4, AP1S2, CIMAP1B, SDCBP2, TRHDE, SESN2, SULT1C2, RNASE3, IGLON5, SMTNL2, ARHGEF16, FPR2, CYB5R2, MNDA, ZMYND12, THRA, NRP2, KCNJ8, BNC2, MILR1, PLA2G2C, FCGR1A, HOXC6, LCA5L, SMC1B, NLRP12, GATA6, GRAPL, SLC16A6, PRICKLE2, PPARG, INHBE, SCT, VANGL2, MEIS2, H1-0, TNNT2, CUBN, KCNN2, HEY1, DAB1, FBP1, RPH3AL, DEFA4, COL23A1, HP, CFAP74, ATF5, CARD9, P2RX7, SLC7A3, MYCL, CD1D, TMEM47, ACKR1, FCMR, PLXDC2, PBX1, SHISA3, DDC, TRIB3, EDN3, APOL6, TSPAN11, PRKD1, PTGES, NPNT, COL6A6, KCNC3, MGARP, CDO1, DKKL1, ALOX5AP, RCOR2, CCR5, PFN2, CREG2, LONRF3, GFPT2, BCL2A1, CITED1, DHDH, ASS1, CXCL1, FIBIN, CXCR2, SLC16A11, ITGAX, SLC8A3, RGS4, PELI2, HMGCLL1, S100P, NKX2-3, C1QTNF7, LILRB2, MACROH2A2, CCPG1, SMOX, SIRPB2, DENND6B, SLC5A7, CACNA2D3, ECE1, ZNF532, TCEAL7, SRGN, MYBPHL, PANX2, PARP10, SIGLEC5, CRISPLD2, PROK2, ABO, VIT, VSIG10L, MS4A3, H2BC26, COL26A1, RARG, KCNJ3, GLIS2, EDIL3, LY75, AGT, SNAP91, DDIT3, SPSB1, GRIA2, EXOC3L2, MS4A6A, NEURL2, FOXC2, PPP1R9A, LURAP1L, CCDC144A, MN1, ESRRG, ANXA2R, BATF3, ADCY4, CEBPA, BNC1, ITGA1, TLR4, ASCL2, ODAD4, SOSTDC1, SIGLEC10, ADAP2, FBXO32, CCR1, TSPAN18, CRABP2, STC2, KCNK17, SYT10, TSC22D3, LOXL4, SGCE, SYT2, PILRA, KLF12, LRRC32, TRABD2A, MAGEL2, CLEC14A, MMP9, RNF150, VAMP5, CNTNAP4, CLC, PTGIR, SPATA22, MALRD1, NFAM1, HAL, LRP1, CDH23, FAM20C, FMOD, SAMHD1, PLXNA1, OPLAH, DACH1, PGLYRP2, EIF4E3, TREM1, CRACDL, SLC15A3, SLC30A4, CHST15, DMGDH, MYOF, KCNK15, ADGRB3, ARHGAP24, IGFBP6, CCDC152, TENM4, TDRD10, STOX2, FGR, ID2, FAM107B, CACNG8, KCNG1, EBF1, JAKMIP2, CD101, C19orf18, PLAAT4, CCDC74A, MSX2, DACT1, SCN11A, SV2A, CFAP300, ANKRD35, CCL3L3, ATL1, STAR, TMEM176A, TMEM176B, SIGLEC12, RARB, CADM1, SYNPO2, COL8A2, BATF2, FBLL1, SLC7A10, CHMP4C, NAV3, SLC16A14, SDK2, PLEKHH3, CXXC4, CCDC148, RFX8, MOCOS, PADI2, MYF6, CSTA, RBP1, CXCL10, SOBP, SIGLEC7, G0S2, LMNTD2, HEYL, PRTN3, BASP1, BACH2, UNC5D, ATXN1, SIGIRR, KCTD16, ALDH1L2, CCR3, C1orf162, SPOCK1, HAS1, CCT6B, KIF1A, GRIA4, LMOD1, TREM2, CLMN, TLR5, IL4I1, PLPPR4, KCNE5, PHLDA3, ISM1, CASP1, REC8, RSPO1, CYP4V2, NUAK1, CCL4L2, LTB4R, LGALS12, RAB20, RELN, VPREB1, AHNAK, HOXC4, TBX3, DTX4, ANXA1, CCL2, GPR157, RAB3D, CHI3L1, SLPI, GADD45G, ELOVL3, ZNF763, ADGRL3, ACP5, FRAS1, CNR1, EMCN, BMP5, SLC7A11, DLG3, NOTUM, GBP2, MYO3A, S1PR5, MAN1C1, KCNK12, PLEKHO1, SAMD11, CLGN, CACNA1G, NTRK2, HOXC5, CES1, TUBB2B, PTPRD, CEBPE, DMKN, NPTXR, NCR2, HOXA1, AR, IL1A, FXYD6, DACT3, FLRT2, NR2F1, HIC1, H6PD, C14orf39, PJVK, GLT8D2, FOXO6, ADD2, ST6GALNAC3, C16orf54, BEND4, KCNE1, FNDC5, MYH6, GDAP1L1, DNAH5, TRIM2, ENO3, TNFSF9, AMOTL2, MAB21L2, FAM167B, EDNRA, CD180, KBTBD11, TMEM88, RETREG1, AMHR2, RHEX, CLCN1, CADPS, MAFB, FHL1, BCHE, CHRM2, DCX, APOL3, CXCR4, LIX1, SLIT3, ITGA8, NPAS3, GPC3, SOX5, TGFB2, CFAP144, SGCG, DPYD, FAM133A, PALLD, EPHX4, ARHGAP4, MEIS3, TNFRSF19, CD70, ZNF503, BPI, ALX3, CA2, SLC22A31, SQOR, TFEB, SH3RF3, SCRG1, APOBEC3H, TNFSF13B, MASP1, SLC6A9, ZG16B, ASNS, EVA1A, UPK3A, P2RX5, CTNNA3, CCL3, SOX9, SERPINB8, PLXNA2, PLPP3, GLI3, THBS1, TDO2, GPR132, CXCL6, SOX7, ITGB2, PSMB9, MB21D2, GSDME, IL15RA, SDSL, DPF3, IFITM10, POSTN, GLIS3, SST, SH3RF2, SMAD7, CPAMD8, FOXL1, FGF11, THNSL2, CMTM2, DSC3, MYH14, F2RL3, DDR2, SEC14L6, CD38, PTGER2, TRMT9B, GPR160, PTN, APBB1, RBKS, ANKRD22, TLE2, PRKAA2, INAVA, FAXDC2, CARD16, WLS, RAB44, RHOU, ASB1, CSF1, C1QB, SIGLEC14, RORA, RUBCNL, MYH15, SIAH3, TGFBI
Column: 41587_2024_2360_MOESM11_ESM.xlsx-HSPC_788_UP_2fold-GENE

Paper: PMC12339382 (part 3 of 4)
